Paper: PMC4757025
Gene lists read by software from the paper's tables and supplementary files (Rummagene). Names were converted to human gene symbols, whatever the organism studied; row order is not kept.

Column: Supplementary_Table05.xlsx-Sheet1-Unnamed_1
Caption: Supplementary Table 5
Genes (31): ALAS2 ARRDC3 ASAP1 ASGR2 CA1 CIRBP DEFA4 EIF1B GID4 GID8 HEATR5A HNRNPA0 MBNL3 NDUFS1 NTAN1 PDE4D PDK4 PIK3R2 PKN2 PNP POLR2B RAC1 RAD23A RGCC RIOK3 RNF175 RPS6KA5 STOM TFDP1 TMED5 ZFYVE27

Column: Supplementary_Table10.xlsx-table1-WebGestalt_Human_Phenotype_Ontology_enrichment_analysis_of_208_genes_associated_with_muscle_strength_in_the_meta-analysis_in_all_participants; Supplementary_Table10.xlsx-table1-Unnamed_2; Supplementary_Table10.xlsx-table1-Unnamed_5
Caption: Supplementary Table 10
Genes (22): ALAS2 ANK1 BPGM CASP8 CD36 CISD2 COX6B1 EPB42 ETFB FECH GCLC GLRX5 HK1 HPS1 MVK NFIX PRF1 SLC4A1 STOM TPM1 TRMU XK

Column: Supplementary_Table01.xlsx-1_all-Gene
Caption: Supplementary Table 1
Genes (200): ACP1 ACSL6 ADPGK AHSP AKAP19 AKT3 ALAS2 ALDH5A1 ANK1 ANKRD9 ANP32B AP2S1 ARAP1 ARRDC3 ASGR2 ATG16L1 ATL2 BANP BBOF1 BPGM C9orf78 CA1 CARHSP1 CASP8 CCAR2 CCDC90B CCR6 CD300LF CD36 CDR2 CEP43 CETN2 CHP1 CIRBP CISD2 CIZ1 CLASP2 CLK1 CNKSR3 COX6B1 CPEB2 CREBZF CREG1 CSF1R CTNNB1 CTSB CUL4A DCAF6 DDX3X DHX15 DLC1 DPCD DUSP3 DYNLRB1 EEF1B2 EGLN2 EIF1 EIF1B EIF2AK1 EPB42 ERBB3 ETFB FCGR1A FECH FGL1 GABARAP GCLC GFUS GID4 GLRX5 GRAMD1C GSTO1 GTF3A HBP1 HEATR5A HEBP1 HEPACAM2 HERC3 HNRNPA0 HNRNPR HOOK1 HPS1 ICMT IFI27 IGF1R IGF2BP2 IL19 IL2RB IRAK3 ITPA JADE1 JAZF1 KANSL2 KAT2B KBTBD2 KCNJ15 KIAA0513 KREMEN1 LCMT2 LGALS3 MBNL3 MCM3 MCM7 MCM9 MCOLN1 MFSD8 MGST1 MIGA1 MIMS2 MVK MXI1 NDUFB11 NFIX NOL3 NPRL3 NRG1 NTAN1 NUAK2 NUP160 NUP35 OPTN PA2G4 PCBP2 PDE4D PIGB PIP5K1B PLEK2 PLEKHF2 PNP POLR2B POLR2L PPTC7 PRCP PRF1 PTTG1 PYGL QPCT QTRT2 RAD23A RALBP1 RANBP10 RAP1GAP RBM14 RGCC RGL2 RGS10 RIOK3 RNASEK RNF113A RPIA RPS6KA5 RRM2B RTRAF SACM1L SEC14L1 SHOC1 SIAH2 SIGLEC10 SIGLEC7 SLC14A1 SLC16A4 SLC26A8 SLC4A1 SMG1 SNX3 SPRTN SRPK2 ST13 STAU1 STOM SYN2 TFDP1 TLR5 TMOD1 TNK2 TOP1 TPM1 TPST2 TRA2A TRAK2 TRAT1 TREM1 TRMU TSPAN13 TXNIP UBA52 UBAC1 UBASH3A UBB UBE2F UBQLN1 VAPA VTI1B WAC WDR82 WNK1 XK ZBTB4 ZMAT2 ZNF532

Column: Supplementary_Table12.xlsx-Sheet1-221_genes_associated_with_muscle_strength_-_number_of_abstracts_that_mention_them_and_the_number_that_also_contain_the_term_muscle
Caption: Supplementary Table 12
Genes (207): ACP1 ACSL6 ADPGK AHSP AKT3 ALAS2 ALDH5A1 ANK1 ANKRD9 ANP32B AP2S1 ARAP1 ARRDC3 ASAP1 ASGR2 ATG16L1 ATL2 BANP BBOF1 BPGM CA1 CARHSP1 CASP8 CCAR2 CCDC90B CCR6 CD300LF CD36 CDR2 CEP43 CETN2 CHP1 CIRBP CISD2 CIZ1 CLASP2 CLIP4 CLK1 CNKSR3 COQ9 COX6B1 CPEB2 CREBZF CREG1 CSF1R CTNNAL1 CTNNB1 CTSB CUL4A DCAF6 DDX3X DEFA4 DHX15 DPCD DUSP3 DYNLRB1 EEF1B2 EGLN2 EIF1 EIF1B EIF2AK1 EPB42 ERBB3 ETFB FCGR1A FECH FGL1 GABARAP GCLC GFUS GID4 GID8 GLRX5 GRAMD1C GSTO1 GTF3A HBP1 HEATR5A HEBP1 HEPACAM2 HERC3 HK1 HNRNPA0 HNRNPR HP HPS1 ICMT IFI27 IGF1R IGF2BP2 IL19 IL2RB IRAK3 ITPA JADE1 JAZF1 KAT2B KBTBD2 KCNJ15 KIAA0513 KREMEN1 LCMT2 LGALS3 MBNL3 MCM3 MCM7 MCM9 MCOLN1 MFSD8 MGST1 MIGA1 MIMS2 MVK MXI1 NDUFB11 NDUFS1 NFIX NOL3 NPRL3 NRG1 NTAN1 NUAK2 NUP160 NUP35 OPTN PA2G4 PCBP2 PDE4D PDK4 PIGB PIK3R2 PIP5K1B PKN2 PLEK2 PLEKHF2 PNP POLR2B POLR2L PPTC7 PRCP PRF1 PTTG1 PYGL QPCT QTRT2 RAC1 RAD23A RALBP1 RANBP10 RAP1GAP RBM14 RGCC RGL2 RGS10 RIOK3 RNF113A RNF175 RPIA RPS6KA5 RRM2B SACM1L SEC14L1 SIAH2 SIGLEC10 SIGLEC7 SLC14A1 SLC16A4 SLC26A8 SLC4A1 SMG1 SNX3 SPRTN SRPK2 ST13 STAU1 STOM SYN2 TFDP1 TLR5 TMED5 TMOD1 TNK2 TOP1 TPM1 TPST2 TRA2A TRAK2 TRAT1 TREM1 TRMU TSPAN13 TXNIP UBA52 UBAC1 UBB UBE2F UBQLN1 VAPA VTI1B WAC WDR82 WNK1 XK ZBTB4 ZFYVE27 ZMAT2 ZNF532

Column: Supplementary_Table02.xlsx-3_younger-Gene
Caption: Supplementary Table 2
Genes (30): ALAS2 ARRDC3 ASAP1 ASGR2 BANP CCR6 COQ9 CTNNAL1 EEF1B2 GID8 HBP1 HEATR5A MXI1 PDE4D PDK4 PIK3R2 PKN2 RAD23A RGCC RGL2 RNF175 RPS6KA5 SLC26A8 STOM TMED5 TMOD1 TPM1 TPST2 WDR82 ZFYVE27

Column: Supplementary_Table09.xlsx-table1-WebGestalt_Gene-Ontology_enrichment_analysis_of_208_genes_associated_with_muscle_strength_in_the_meta-analysis_of_all_participants; Supplementary_Table09.xlsx-table1-Unnamed_2
Caption: Supplementary Table 9
Genes (165): ACP1 ACSL6 ADPGK AHSP AKT3 ALAS2 ALDH5A1 ANK1 ANP32B AP2S1 ARRDC3 ASGR2 ATG16L1 ATL2 BANP CA1 CARHSP1 CASP8 CCAR2 CCDC90B CCR6 CD36 CDR2 CEP43 CETN2 CIRBP CISD2 CIZ1 CLASP2 CLK1 CNKSR3 COX6B1 CPEB2 CREBZF CREG1 CSF1R CTNNB1 CTSB CUL4A DCAF6 DDX3X DHX15 DUSP3 DYNLRB1 EEF1B2 EGLN2 EIF1 EIF1B EIF2AK1 EPB42 ERBB3 ETFB FCGR1A FECH FGL1 GABARAP GCLC GFUS GLRX5 GSTO1 GTF3A HBP1 HEBP1 HEPACAM2 HERC3 HK1 HNRNPA0 HP HPS1 ICMT IFI27 IGF1R IGF2BP2 IL19 IL2RB IRAK3 ITPA JADE1 JAZF1 KIAA0513 KREMEN1 LCMT2 LGALS3 MBNL3 MCM3 MCM7 MCOLN1 MFSD8 MGST1 MVK MXI1 NDUFB11 NFIX NOL3 NRG1 NTAN1 NUAK2 NUP160 NUP35 OPTN PA2G4 PCBP2 PDE4D PIGB PIP5K1B PLEK2 PLEKHF2 POLR2B POLR2L PPTC7 PRCP PRF1 PTTG1 PYGL QPCT QTRT2 RAD23A RALBP1 RANBP10 RAP1GAP RGL2 RGS10 RIOK3 RPIA RPS6KA5 RRM2B SACM1L SEC14L1 SIAH2 SLC26A8 SLC4A1 SMG1 SNX3 SRPK2 ST13 STAU1 STOM SYN2 TFDP1 TLR5 TMOD1 TNK2 TOP1 TPM1 TPST2 TRA2A TRAK2 TRAT1 TREM1 TRMU TXNIP UBA52 UBAC1 UBB UBE2F UBQLN1 VAPA VTI1B WAC WDR82 WNK1 XK ZBTB4 ZMAT2 ZNF532

Column: Supplementary_Table09.xlsx-table1-Unnamed_5
Caption: Supplementary Table 9
Genes (163): ACP1 ACSL6 ADPGK AHSP AKT3 ALAS2 ALDH5A1 ANK1 ANP32B AP2S1 ARRDC3 ASGR2 ATG16L1 ATL2 BANP CA1 CARHSP1 CASP8 CCAR2 CCDC90B CCR6 CD36 CDR2 CEP43 CETN2 CIRBP CISD2 CIZ1 CLASP2 CLK1 CNKSR3 COX6B1 CPEB2 CREBZF CREG1 CSF1R CTNNB1 CTSB CUL4A DCAF6 DDX3X DHX15 DUSP3 DYNLRB1 EEF1B2 EIF1 EIF1B EIF2AK1 EPB42 ERBB3 ETFB FCGR1A FECH FGL1 GABARAP GCLC GFUS GLRX5 GSTO1 GTF3A HBP1 HEBP1 HEPACAM2 HERC3 HK1 HNRNPA0 HP HPS1 ICMT IFI27 IGF1R IGF2BP2 IL19 IL2RB IRAK3 ITPA JADE1 JAZF1 KIAA0513 KREMEN1 LCMT2 LGALS3 MBNL3 MCM3 MCM7 MCOLN1 MFSD8 MGST1 MVK MXI1 NDUFB11 NFIX NOL3 NRG1 NTAN1 NUAK2 NUP160 NUP35 OPTN PA2G4 PCBP2 PDE4D PIGB PIP5K1B PLEK2 PLEKHF2 POLR2B POLR2L PPTC7 PRCP PRF1 PTTG1 PYGL QPCT QTRT2 RAD23A RALBP1 RANBP10 RAP1GAP RGL2 RGS10 RIOK3 RPIA RPS6KA5 RRM2B SACM1L SEC14L1 SIAH2 SLC26A8 SLC4A1 SMG1 SNX3 SRPK2 ST13 STAU1 STOM SYN2 TFDP1 TLR5 TMOD1 TNK2 TOP1 TPM1 TPST2 TRA2A TRAK2 TRAT1 TREM1 TRMU UBA52 UBAC1 UBB UBE2F UBQLN1 VAPA VTI1B WAC WDR82 WNK1 XK ZBTB4 ZMAT2 ZNF532

Column: Supplementary_Table06.xlsx-1_all-Unnamed_7
Caption: Supplementary Table 6
Genes (10): ADAMTSL4 ATP6V0B CASS4 DCAF10 DENND4B GALNT3 OR9H1 PARK7 SLC4A10 THOC7

Column: zh71.nxml--Unnamed_5
Caption: probes were significantly associated with hand-grip strength after BH adjustment for multiple testing (see **Table 4**)  Top 20 probes in the FHS analysis that did not map to a corresponding Illumina probe, ordered by P valueDCAF10ADAMTSL4SLC4A10ATP6V0BTHOC7ACAD9/KIAA1257PARK7DENND4BBRK1TEKT4OR9H1PGSN-AS1NANOGP1/NANOG
Genes (20): ALAS2 ARRDC3 ASGR2 CA1 CIRBP EIF1B GID4 HEATR5A HNRNPA0 MBNL3 NTAN1 PDE4D PNP POLR2B RAD23A RGCC RIOK3 RPS6KA5 STOM TFDP1

Column: zh71.nxml--Unnamed_7
Genes (13): ASAP1 COQ9 CTNNAL1 DEFA4 GID8 NDUFS1 PDK4 PIK3R2 PKN2 RAC1 RNF175 TMED5 ZFYVE27

Column: zh71.nxml--Gene
Genes (10): ADAMTSL4 ATP6V0B BRK1 DCAF10 DENND4B OR9H1 PARK7 SLC4A10 TEKT4 THOC7

Column: Supplementary_Table03.xlsx-4_male-Gene
Caption: Supplementary Table 3
Genes (23): ALAS2 AP2S1 ARAP1 ASAP1 EGLN2 ETFB GID8 HBP1 HEATR5A HEBP1 IGF1R MIGA1 NDUFS1 PNP PPTC7 RAC1 RAD23A RGCC RPS6KA5 STOM TNK2 VTI1B WDR82
